Source: Rummagene, which extracts columns of genes from supplementary tables. Genes are given as human symbols even where the study used another organism, and not in the table's order.

Genes (427): ACTB ACTG1 ACY3 ADA ADGRG6 AFF1 AFF3 AKAP13 AKNA ALYREF ANKRD11 ANKRD28 AP2S1 APBB1IP APOC1 ARHGAP25 ARHGAP30 ARL4C ARMH1 ASPM ATAD5 ATM ATP5F1E ATP5IF1 ATP5MC1 ATP5MC3 ATP5MF AVP AZU1 B2M BAHCC1 BASP1 BAZ2B BCL11A BCL2 BIRC5 BLNK BLVRB BOD1L1 BRCA1 BRCA2 BST2 BTG1 BTG2 C1QBP C1QTNF4 CALR CAPG CARHSP1 CAT CCR7 CCT5 CD164 CD37 CD47 CD48 CD52 CD53 CD74 CD79A CD99 CDCA7 CDK4 CDT1 CENPF CENPH CENPM CENPU CFD CFL1 CHCHD2 CHEK1 CIRBP CKS1B CLEC11A CLNK CLSPN CLU COBLL1 COMMD6 CORO1A COX5A COX7B CRHBP CTSG CUX1 CXXC5 CYBA CYFIP2 CYTH4 DAD1 DCK DCTPP1 DDAH2 DDIT4 DDX17 DDX5 DEK DHFR DNAJC9 DNMT1 DNPH1 DNTT DUSP1 DUSP6 DUT EIF1 EIF3A EIF4A2 EIF4EBP1 EIF5A EIF5B ELANE ENO1 ERH ERP29 EVI2B EVL FABP5 FCHSD2 FCMR FEN1 FLT3 FNBP1 FOS FOSB FRMD4B FUT7 FXYD5 GADD45B GALNT7 GAPDH GBP4 GINS2 GLRX5 GMNN GNAS GNPTAB GPX1 GPX4 GRSF1 GSTP1 GTF2I GTF3A GUCY1A1 GYPC H1-0 H1-5 H2AZ1 H3-3B HBB HBD HCST HDGF HELLS HERPUD1 HLA-B HLA-C HLA-DMB HLA-DPA1 HLA-DPB1 HLA-DQB1 HLA-DRA HLA-E HLF HLX HMGA1 HMGB1 HMGB2 HMGN2 HNRNPAB HNRNPD HNRNPF HNRNPM HNRNPR HOPX HOXA9 HSP90AA1 HSP90B1 HSPA1A HSPA1B HSPA8 HSPD1 ID2 IDH2 IDS IGFBP7 IGLL1 IKZF1 IL18 IL2RG IL7R INTS6 IQGAP1 IRF1 IRF8 ITGA2B ITGAL ITGB2 ITM2C JCHAIN JUN JUNB JUND KCNK17 KLF1 KLF6 KMT2C LAIR1 LAPTM5 LAT2 LCP1 LDHA LDLRAD4 LGALS1 LGMN LIME1 LMNB1 LPIN1 LRRFIP1 LSP1 LST1 LTB LYZ LZTFL1 MACF1 MAD2L1 MAP1A MCM3 MCM4 MCM5 MCM6 MCM7 MDM4 MED13L MEF2A MEF2C MGMT MIF MKI67 MLEC MLLT3 MME MOB1B MPC2 MPO MRPS34 MSH6 MSI2 MT-ND2 MYC MYCT1 MYL12A MZB1 N4BP2 NAA38 NASP NDUFAB1 NDUFS5 NDUFS6 NEGR1 NFIL3 NFKBIZ NHERF1 NKG7 NME1 NME4 NOP53 NPW NREP NRIP1 NUCB2 NUCLEOLIN NUDC NUDT1 NUSAP1 ODC1 ODF2L ORC6 OSBPL3 P4HB PA2G4 PAG1 PAICS PALLD PCDH9 PCLAF PCMTD1 PCNA PDE7A PDIA3 PDIA6 PFN1 PIK3AP1 PIK3R1 PKM PLEK PLEKHO1 PLP2 PNRC1 POLR2L POU2F2 PPIA PPIB PPM1G PPM1K PPP1R14B PPP1R18 PRDX2 PREX1 PREX2 PRKAR2B PRKCB PRKDC PRKG2 PRSS57 PRTN3 PSMA7 PSME2 PTMA PTPRC PTPRCAP PTTG1 RAN RANBP1 RASD1 RCSD1 REL RERE RETREG1 RNASEH2B ROCK1 RPA3 RPL22L1 RSRP1 RUNX2 S100Z SARAF SASH3 SATB1 SDK2 SEC61B SEPTIN9 SERF2 SH3BGRL3 SH3BP5 SH3KBP1 SIVA1 SLBP SLC25A5 SLC2A5 SLC38A1 SMC1A SMC2 SMIM24 SNRPB SNRPD1 SNRPE SNRPF SNRPG SOCS2 SOX4 SP110 SPECC1 SPINK2 SPNS3 SRGN SRM SRSF2 SRSF3 SRSF5 SRSF7 STK10 STK17A STK17B STMN1 SUN2 SUPT16H SYK SYPL1 TASL TCF4 TFPI TK1 TMIGD2 TMPO TMSB10 TMSB4X TNFSF13B TNRC6B TOMM5 TOP2A TPI1 TPM4 TPT1 TPX2 TRAF3IP3 TRIB2 TSC22D1 TTC3 TUBA1A TUBA1B TUBB TUBB4B TUFM TXN TXNIP TYMS TYROBP UBE2C UBE2J1 UHRF1 UNG UQCRQ USF2 USP1 VCL VDAC1 VIM VPREB1 WASF2 YBX1 YPEL5 YWHAZ ZBTB20 ZFP36L2 ZMIZ1
Column: 41556_2025_1639_MOESM3_ESM.xlsx-Markers_logfc0_5_padj0_05-gene

Genes (344): ABCC1 ACAT1 ACTG1 ADA ADGRG6 AFDN AFF3 AHCY AIF1 AK3 ALDH6A1 APEX1 APLP2 AREG ARHGAP15 ARMH1 ATP5F1E ATP5MF ATP5MG ATXN7L3B AVP B4GALT1 BAALC BASP1 BOLA2-SMG1P6 BST2 BTBD1 BTF3 BTG2 BTN3A2 BZW2 C5orf15 CALM1 CAT CCDC171 CCDC42 CCDC61 CCNG1 CCNL1 CCT3 CD164 CD63 CDK6 CHST12 CIRBP CKS2 CLU CNDP2 COL6A2 COMMD6 COMT COTL1 COX5A COX6B1 CPPED1 CPVL CPXM1 CSKMT CST3 CTSW CYBA CYBC1 DDX3Y DDX54 DLK1 DNAAF5 DNAJA1 DNAJB1 DYNLT5 EEF1A1 EEF1B2 EEF2 EGR1 EGR3 EIF1 EIF1AY EIF3E EIF3H EIF3L EIF4A1 EIF5 EMILIN1 EMP3 ENO1 ETS2 FABP5 FCER1A FERMT3 FHL3 FIGN FLT3 FOS FOSB FTH1 FTL FUS G6PC3 GABARAP GADD45B GAPDH GBP7 GDI2 GNAI1 GNG11 GPR27 GPX1 GSTM5 GTF2H2 H1-2 H1-3 H1-4 H1-5 H2AC12 H2AC15 H2AC20 H2AC25 H2AC6 H2AC8 H2BC15 H3C10 H4C3 HCST HEMGN HIGD2A HK1 HLA-C HLA-DQA2 HLA-DRB5 HLA-E HMGA1 HNRNPA1 HNRNPL HS2ST1 HSD17B11 HSP90AA1 HSP90AB1 HSPA1A HSPA1B HSPB1 HSPE1 IDH2 IDS IER2 IFITM2 IFITM3 IFNGR2 IGFBP7 IGLL1 IRAK1 JAK3 JUN JUNB JUND KDM5D KLF2 KLRG1 L3HYPDH LAP3 LAPTM5 LAT2 LCP1 LDHB LEPROT LRPPRC LRRC75A LSP1 LST1 LYPD6B MAT2A MATK MCL1 MDFIC MDGA2 MEST METAP1D MEX3B MFNG MGMT MICAL1 MIF MMP2 MPO MRPL21 MRPL37 MT-ATP8 MT-CO1 MT-ND3 MT-ND4L MT-ND5 MTPN MYC N4BP2 NBEAL1 NDUFB1 NFKBIA NMB NME2 NOC3L NOG NPM1 NPTN NR4A1 NR4A2 NSA2 NUCKS1 NUDT2 OLA1 OXA1L PABPC1 PAICS PCDH9 PCSK1N PDCD7 PEBP1 PHLDB2 PNISR POLR1D PPDPF PPP1CC PPP1R15A PRIM2 PROK2 PRR14 PRSS21 PRSS23 PSMD9 PTGER2 PTGS1 PTPRCAP RAB27B RACK1 RASSF6 REC8 REXO4 RGS10 RHEX RHOF RNASET2 RPL10 RPL10A RPL14 RPL15 RPL17 RPL18A RPL19 RPL21 RPL22 RPL23A RPL24 RPL26 RPL27 RPL29 RPL30 RPL32 RPL34 RPL35 RPL35A RPL36 RPL36A RPL37 RPL37A RPL38 RPL39 RPL4 RPL41 RPL8 RPLP1 RPLP2 RPS10 RPS12 RPS13 RPS15 RPS15A RPS18 RPS19 RPS2 RPS21 RPS23 RPS24 RPS25 RPS27 RPS27A RPS28 RPS29 RPS3 RPS3A RPS4X RPS4Y1 RPS5 RPS6KA1 RPS8 RRP7A S100A4 S100A6 SASH3 SELENOM SERPINB1 SERPINE2 SF1 SFT2D1 SLC22A16 SLC25A39 SLC25A5 SLC41A3 SMDT1 SPINK2 SRP14 SRSF5 SRSF6 SSRP1 STMP1 STOM STT3B SYT1 TARBP1 TARBP2 TIGD1 TIMM13 TKT TMEM98 TNFSF10 TOMM70 TP53I3 TRAF7 TRAPPC2 TSEN15 TSPAN33 TSPYL2 TTC32 TUBA1A TXNIP TYMP TYROBP U2AF2 UBA52 UBB UBC UBE2Q1 UQCRH UQCRHL UTY WASF1 YWHAE ZFP36L2
Column: 41556_2025_1639_MOESM3_ESM.xlsx-DEGs_MI_vs_Ctrl_HSCs_padj0_1-gene

Genes (1199): ABHD15 ABI2 ABI3 ACTB ACTG1 ACTR3 ADA ADAM19 ADAM28 ADD1 ADGRE2 ADGRE5 ADISSP AEBP1 AFF3 AGPAT1 AHI1 AIF1 AIG1 AKAP9 AKR7A2 ALG2 ALOX5AP ALYREF ANAPC11 ANAPC16 ANKRD11 ANKRD12 ANLN ANP32B ANP32E ANTXR2 ANXA1 AOAH AP1S2 AP3M2 AP3S1 APBB1IP APEX1 APH1A APLP2 APOBEC3A APOL3 APP APPL1 AQP9 ARF6 ARGLU1 ARHGAP18 ARHGAP5 ARL4C ARL5A ARL6IP1 ARPC2 ASAH1 ASAP1 ASB2 ASF1B ASGR1 ASIP ASPH ASPM ASRGL1 ATAD2 ATAD5 ATG101 ATG3 ATOSA ATP13A2 ATP2B1 ATP5MC3 ATP6V1G1 ATP8B4 AZU1 B2M B4GALT1 BACH1 BAG1 BANF1 BANP BARD1 BASP1 BATF3 BCL11A BCL2A1 BCL6 BCL7A BEND5 BEX4 BID BIN1 BIRC3 BIRC5 BLNK BLOC1S6 BNIP3L BRCA1 BRCA2 BRI3 BRI3BP BRK1 BST1 BTF3 BTG1 BTG2 BTLA BUD23 C11orf58 C12orf57 C12orf75 C1QA C1QBP C1orf162 C1orf21 C1orf54 C21orf58 C5AR1 CACYBP CADM1 CALHM6 CALM2 CALM3 CALR CAMK1 CAMK2D CARD11 CARD16 CASP1 CASP4 CAST CBFA2T3 CBL CBX3 CBX5 CBX6 CCDC107 CCDC122 CCDC126 CCDC14 CCDC186 CCDC50 CCDC6 CCDC88A CCNA2 CCNB1 CCND1 CCS CCSER1 CCT2 CD14 CD163 CD164 CD226 CD2AP CD300E CD320 CD36 CD37 CD4 CD44 CD47 CD48 CD52 CD55 CD59 CD74 CD81 CD83 CD86 CD93 CD99 CDA CDC42SE2 CDCA7 CDCA7L CDK1 CDK2AP2 CDKN1C CDKN2D CDKN3 CDT1 CDYL CEBPB CEBPD CENPE CENPF CENPK CENPM CENPU CENPW CENPX CEP55 CERS6 CES1 CFAP97 CFD CHAF1A CHD9 CHEK1 CHMP5 CIB2 CIITA CIRBP CKAP4 CKS1B CKS2 CLCN5 CLEC10A CLEC11A CLEC12A CLEC2B CLEC4C CLEC4E CLEC7A CLEC9A CLIC2 CLIC3 CLN8 CLNK CLSPN CMKLR1 CNN2 CNP CNPY3 CNTRL COBLL1 COMMD6 CORO1C COTL1 COX7C COX8A COXFA4 CPNE3 CPPED1 CPVL CR1 CREB3L2 CREB5 CREM CRIP1 CRISPLD2 CRYM CSF1R CSF2RB CSF3R CSRP1 CST3 CSTB CTSC CTSD CTSG CTSS CTSZ CTTNBP2NL CUEDC1 CUX2 CX3CR1 CXCL16 CXCR3 CXCR4 CXXC5 CYB561A3 CYB5R3 CYBB CYFIP2 CYP1B1 CYP2U1 CYRIA CYSLTR1 CYTH4 CYTIP CYYR1 DAAM1 DAB2 DACH1 DAD1 DAPP1 DBNL DCK DCTPP1 DDAH2 DDIT4 DDT DDX17 DDX24 DDX39A DDX5 DEK DENND1B DERL3 DHFR DHRS7 DHTKD1 DIPK2A DLGAP5 DMXL2 DNAJA1 DNAJB9 DNAJC1 DNAJC15 DNAJC4 DNAJC9 DNASE1L3 DNMT1 DOCK10 DOK2 DPP4 DPYD DPYSL2 DRD4 DSE DST DSTN DTWD1 DTYMK DUSP1 DUSP5 DUSP6 DUT DYNC1LI1 DYNLL1 EEF1A1 EEF1B2 EGLN3 EIF1 EIF2AK4 EIF4A3 EIF5A EIF6 ELANE EMC7 ENO1 ENPP1 EPB41L3 EPHB1 EPS8L2 ERAP2 ERCC1 EREG ERGIC2 ERP29 ETS1 EVI2A EVI2B EVL EZH2 EZR FAABTP FABP5 FAM107B FAM111A FAM111B FAM162A FANCI FBXL5 FBXO5 FCER1A FCER1G FCGR2A FCGR3A FCGRT FCHSD2 FCN1 FEN1 FEZ2 FGL2 FKBP1B FKBP2 FLNB FLT3 FMNL3 FNBP1 FNBP4 FNIP2 FOLR3 FOS FPR1 FTH1 FTL FUS FUT7 FUZ FYB1 FYTTD1 FZD3 G0S2 GAB1 GABARAPL2 GAPT GAS6 GBP1 GBP2 GBP4 GCA GCC2 GCSAM GGA2 GGCT GIMAP1 GIMAP4 GIMAP7 GIMAP8 GINS2 GLRX GLS GLUL GMPS GNA12 GNA15 GNAS GNG7 GPATCH11 GPBAR1 GPM6B GPR155 GPR183 GPR65 GPRIN3 GPX1 GRAMD1B GSN GSTP1 GTF3A GTSE1 GUK1 GYPC GZMB H1-2 H1-3 H1-4 H1-5 H2AC11 H2AC12 H2AC16 H2AC20 H2AX H2AZ1 H2AZ2 H3-3B H3C2 H4C3 HAVCR2 HDAC9 HDGF HELLS HERPUD1 HIF1A HIGD1A HINT1 HIVEP1 HLA-B HLA-C HLA-DMA HLA-DMB HLA-DOA HLA-DOB HLA-DPA1 HLA-DPB1 HLA-DQA1 HLA-DQA2 HLA-DQB1 HLA-DRA HLA-DRB1 HLA-DRB5 HLA-E HLA-F HMGA1 HMGB1 HMGB2 HMGB3 HMGN1 HMGN2 HMMR HMOX1 HNRNPA2B1 HNRNPA3 HNRNPAB HNRNPD HNRNPH1 HNRNPR HP HS3ST3B1 HSP90AA1 HSP90AB1 HSP90B1 HSPA6 HSPA8 HSPB1 HSPD1 HSPE1 HVCN1 ICAM3 ID2 IDH2 IDH3A IDO1 IER2 IER3 IER5 IFI16 IFI30 IFIT2 IFITM2 IFITM3 IFNAR2 IFNGR1 IFNGR2 IFT20 IGF2R IGFBP3 IGFBP7 IGFLR1 IGSF6 IL10RA IL18R1 IL1B IL2RG IL3RA INPP4A IQSEC1 IRF1 IRF2BP2 IRF2BPL IRF4 IRF7 IRF8 ISCU ISG20 ITGA4 ITGAM ITGAX ITGB2 ITM2B ITM2C ITPR2 IVD JAK1 JAML JCHAIN JUN JUNB KCNE3 KCNG2 KCNK10 KCNK17 KCNK6 KCTD12 KCTD5 KIF11 KIF16B KIF20B KIF22 KIF2A KIF5B KLF2 KLF6 KLHL6 KNL1 KPNA2 KPNB1 KRT5 KRTCAP2 KTN1 KYNU LACC1 LAIR1 LAMP5 LAP3 LAPTM4A LAPTM5 LDHA LDHB LDLRAD4 LFNG LGALS1 LGALS2 LGALS3 LGALS9 LGMN LHFPL2 LILRA4 LILRA5 LILRB1 LILRB2 LILRB3 LILRB4 LIMA1 LIMD2 LIME1 LIPA LMAN1 LMNA LMNB1 LPAR6 LRP1 LRRC26 LRRCC1 LRRK2 LSP1 LST1 LTA4H LTB LY6E LY9 LYN LYRM4 LYSMD2 LYST LYZ MAD2L1 MAFB MAN1A1 MANF MAP1A MAP2K6 MAPKAPK2 MARCHF1 MARCHF9 MARCKS MARCKSL1 MARCO MAT2A MAZ MBP MCEMP1 MCL1 MCM2 MCM3 MCM4 MCM5 MCM6 MCM7 MCOLN2 MCUR1 MDFIC MDN1 MEF2C MEGF9 METRNL METTL9 MGAT4A MGLL MIA3 MIF4GD MKI67 MLEC MMS22L MNAT1 MNDA MPC2 MPEG1 MPO MRPL18 MRPL36 MRPL51 MRPS6 MS4A3 MS4A7 MSH6 MSR1 MT2A MTERF2 MTSS1 MX1 MXD1 MXD4 MYBL2 MYCL MYL12A MYL12B MYO1E MZB1 MZT2A MZT2B N4BP2 N4BP2L1 N4BP2L2 NAA38 NAAA NABP1 NACA NAGK NAMPT NAP1L1 NASP NAV1 NBDY NCALD NCAPD2 NCAPG2 NCF1 NCF2 NCOA7 NDRG2 NDUFC2 NDUFS4 NEK8 NET1 NFKBIA NFX1 NGLY1 NIBAN3 NINJ1 NKG7 NME1 NME4 NOPCHAP1 NOTCH4 NPC1 NPC2 NPM1 NR3C1 NRDC NRG1 NRP1 NSD2 NUB1 NUCB2 NUCKS1 NUCLEOLIN NUDT1 NUDT22 NUP214 NUSAP1 OCIAD2 ODC1 ODF2L OFD1 OGFRL1 OGT OPN3 ORC6 OST4 OSTC P2RY13 P2RY14 P2RY6 PA2G4 PABPC4 PACSIN1 PADI4 PAIP1 PAIP2 PARK7 PARP1 PARP10 PARP14 PARVB PAWR PAXX PBX3 PCLAF PCM1 PCMTD1 PCNA PDCD4 PDE4B PDIA3 PDIA4 PDIA6 PDK4 PDLIM1 PEA15 PEBP1 PECAM1 PFDN2 PFKFB2 PHACTR1 PHB1 PHEX PHF19 PHYKPL PICALM PID1 PIK3CB PILRA PIM2 PIP4K2A PLAAT3 PLAAT4 PLAC8 PLAUR PLBD1 PLD4 PLEK PLEKHA5 PLEKHD1 PLEKHM3 PLEKHO1 PLIN2 PLP2 PLXDC2 PLXNA4 PLXNC1 PMEPA1 PNISR PNRC1 POLB POLQ POU2F2 PPA1 PPIA PPIB PPM1G PPM1J PPM1K PPP1R14A PPP1R14B PPP1R2 PPP2R5C PPT1 PRC1 PRDX2 PRELID1 PRKCB PRKDC PRMT2 PRTN3 PRXL2A PSAP PSMB8 PSMB9 PSME1 PSME2 PTBP1 PTCRA PTGDS PTMA PTMS PTP4A2 PTPN1 PTPN2 PTPN7 PTPRC PTPRCAP PTPRE PTPRS PTTG1 QPCT QPRT RAB11A RAB29 RAB31 RAB32 RAB4B RAB7B RABAC1 RABGAP1L RAD21 RAD51AP1 RALA RAN RANBP1 RAP1GDS1 RASD1 RBBP7 RBM38 RBP7 REL REPIN1 RERE RESF1 RETN REXO2 RFTN1 RGCC RGS1 RGS10 RGS2 RHEX RHOB RHOC RHOF RHOQ RIF1 RNASE2 RNASE3 RNASE6 RNASET2 RNF11 RNF149 RNF5 RNH1 RPA3 RPL10 RPL10A RPL14 RPL18A RPL22L1 RPL23A RPL3 RPL35 RPL36AL RPL5 RPL7A RPL8 RPLP1 RPS12 RPS15A RPS21 RPS23 RPS27 RPS27A RPS28 RPS3A RPS4X RPS5 RPS6KA4 RPS8 RPSA RRAS RRBP1 RRM1 RRM2 RUBCN RUBCNL RUNX2 S100A10 S100A11 S100A12 S100A4 S100A6 S100A8 S100A9 S100B SAMSN1 SAP18 SARAF SASH1 SAT1 SBDS SCAMP5 SCARB2 SCIMP SCN9A SCRN1 SCT SDCBP SDHAF3 SEC11C SEC14L1 SEC61B SEC61G SEC62 SECTM1 SEL1L3 SELENOF SELENOK SELENOS SELL SELPLG SEPHS1 SEPTIN1 SEPTIN11 SEPTIN6 SEPTIN9 SERPINA1 SERPINB1 SERPINB10 SERPINB8 SERPINF1 SET SETBP1 SFT2D1 SFT2D2 SGO2 SHCBP1 SHD SHTN1 SIDT1 SINHCAF SIVA1 SKP1 SLA SLA2 SLAMF7 SLAMF8 SLC11A1 SLC15A4 SLC20A1 SLC25A3 SLC25A5 SLC2A3 SLC35F3 SLC38A1 SLC39A10 SLC39A6 SLC3A2 SLC44A1 SLC44A2 SLC46A3 SLC7A11 SLC7A5 SLC7A7 SLC9A7 SLITRK5 SMAP2 SMARCB1 SMARCE1 SMC1A SMC2 SMC3 SMC4 SMC6 SMIM14 SMIM5 SMPD3 SNAP29 SNRNP25 SNRPB SNRPD1 SNRPE SNRPF SNRPG SNRPN SNX10 SNX3 SNX9 SOD1 SOD2 SOX4 SP110 SPATS2L SPCS1 SPCS2 SPCS3 SPIB SPINT2 SPN SPON2 SRGN SRI SRP14 SRPRA SRRM2 SRSF10 SRSF2 SSR2 SSR3 SSR4 SSRP1 ST3GAL2 ST6GALNAC4 STAT1 STEAP4 STK17A STK17B STMN1 STRBP STX7 SUB1 SULF2 SUPT16H SUPT5H SUSD1 SVIP SYNRG TACC1 TAGLN2 TAMALIN TAP1 TAP2 TATDN3 TBC1D4 TBXAS1 TCEA1 TCF4 TCF7L2 TCL1A TFDP1 TGFBI TGFBR2 THBD THBS1 THEM4 THEMIS2 TIMM10 TIMP1 TK1 TLE5 TLR10 TLR7 TM9SF2 TM9SF3 TMCO1 TMED10 TMED2 TMED4 TMED9 TMEM109 TMEM141 TMEM14A TMEM14C TMEM170B TMEM176A TMEM176B TMEM238 TMEM243 TMEM59 TMEM8B TMIGD2 TMPO TMSB10 TMSB4X TNFAIP2 TNFRSF1B TNFRSF21 TNFSF10 TNFSF13B TNNI2 TOMM20 TOP2A TOPBP1 TP53I11 TP53I13 TPI1 TPM2 TPMT TPX2 TRABD TRAF4 TRAM1 TREM1 TRIM22 TRIM44 TRMT112 TSC22D3 TSPAN13 TSPAN3 TSPAN33 TSPO TSPYL2 TSTD1 TTC24 TTC3 TTC39A TUBA1B TUBA1C TUBA4A TUBB TUBB4B TUT4 TXN TXNDC5 TXNIP TYMP TYMS TYROBP UBB UBC UBE2C UBE2D2 UBE2E3 UBE2J1 UBE2L6 UBE2S UBTF UBXN4 UCP2 UGCG UHRF1 UNC93B1 UQCC2 USF2 USP1 USP15 USP24 UTRN UVRAG VAC14 VAMP5 VAMP8 VAV3 VCAN VDAC1 VEGFB VIM VMP1 VOPP1 WARS1 WDFY4 WDR76 XBP1 XCR1 YBX3 YPEL1 YPEL5 YWHAH ZDHHC17 ZDHHC4 ZEB1 ZFAT ZFP36L1 ZNF22 ZNF366 ZNF428 ZNF706 ZNRF2 ZWINT
Column: 41556_2025_1639_MOESM4_ESM.xlsx-Markers_logfc0_5_padj0_05-gene

Genes (773): ACAA2 ACTB ACTN4 ACTR2 ADAM15 ADAMTS5 ADAP2 ADGB ADGRE2 ADGRE3 AFMID AGFG1 AGTPBP1 AHNAK AKAP13 ALDH2 ALDOA ALKBH7 ANG ANKRD13D ANKRD28 AOAH AP2S1 APAF1 APOBEC3A APOBR APRT AQP9 ARAP2 ARF5 ARHGAP45 ARHGDIA ARID1A ARID5A ARID5B ARL17A ARL6IP4 ARLN ARPC1B ARPC3 ASAH1 ATF4 ATF7IP ATG7 ATP1B3 ATP2A3 ATP2B1 ATP5F1C ATP5F1D ATP5F1E ATP5MC2 ATP5MC3 ATP5ME ATP5MJ ATP5PO ATP6V1B2 ATP6V1F ATRAID AVPI1 B2M B4GALT1 BASP1 BAX BBLN BCL2A1 BCL3 BCLAF1 BIN2 BKGD BPI BRI3 BRK1 BTF3 BTG1 C11orf21 C1orf162 C5AR1 CACNA2D4 CALCOCO2 CALHM6 CALM2 CAP1 CAPG CARHSP1 CAVIN3 CBR1 CBX3 CCDC144A CCDC69 CCND3 CCNI CD300C CD300E CD36 CD48 CD52 CD55 CD63 CD68 CD81 CD86 CDA CDC26 CDC42EP3 CDKN1A CEBPA CEBPB CEBPD CEP85L CES1 CFD CHCHD2 CHD1 CHKB CHMP2A CHMP4A CHST2 CIAO2B CLEC12A CLEC2B CLEC4A CLEC4E CLEC4G CLIC1 CLK1 CLTB COPA COPE COPS9 CORO1B CORO2A COX4I1 COX5A COX5B COX6A1 COX7A2 COXFA4 CPNE3 CPVL CR1 CREM CRIP1 CSF3R CST3 CTSA CTSS CX3CR1 CXCL16 CXCR4 CYBA CYBB CYP1B1 CYP4F3 CYRIA CYTIP DAZAP2 DCTN3 DDT DDX17 DDX3X DDX3Y DGKZ DGUOK DNAJA1 DNAJB1 DOCK10 DRAP1 DSE DUSP1 DYNLT1 EEF1A1 EEF1B2 EEF1D EEIG2 EGR1 EIF1 EIF1AX EIF1AY EIF1B EIF2S3 EIF3E EIF3F EIF3G EIF3K EIF3L EIF4A1 EIF5 EIF5B ELP5 EMB EMILIN2 ENO1 EPB41L3 EREG ERP29 ESD ESF1 ETHE1 ETS2 EWSR1 F11R F13A1 FAM107B FAM217B FAM32A FAR1 FAU FBP1 FBXL5 FCGR2A FCGR3A FCGRT FCN1 FERMT3 FES FGD4 FGD6 FGR FIS1 FNBP1 FOLR3 FOS FOSB FOSL2 FOXN2 FPR1 FTH1 FTL FUBP1 FUS FUT7 FYB1 G0S2 GABARAPL2 GAPDH GAPT GBP4 GCNT2 GK GK5 GLRX GLT1D1 GM2A GNB2 GNG5 GPR155 GPR183 GRN GSTO1 GSTP1 GTF2I GTF3A GUK1 GYPC H1-10 H1-2 H1-3 H1-4 H3-3A H3-3B HADHA HBB HBEGF HDAC9 HELZ HIF1A HIGD2A HIKESHI HINT1 HIP1 HLA-A HLA-B HLA-C HLA-DMA HLA-DPA1 HLA-DPB1 HLA-DQB1 HLA-DRA HLA-DRB1 HLA-F HM13 HMGB1 HMGB2 HNRNPH1 HNRNPL HNRNPM HOOK3 HSBP1L1 HSDL2 HSP90AA1 HSPA1A HSPA1B HSPH1 ICAM2 IFI30 IFITM2 IFITM3 IFNGR1 IFT20 IGSF6 IKZF1 IL10RA IL17RA IL1R1 IL6R IPCEF1 IQGAP1 IRF1 IRS2 ISCA1 ISG20 ITGA4 ITGAM ITGB2 ITM2B JAK2 JAML JDP2 JOSD1 JPT1 KCTD12 KDELR1 KDELR2 KDM1A KDM7A KIAA0930 KLF13 KLF4 KNOP1 KYNU LAMTOR2 LDHA LEPROTL1 LGALS2 LGALS3 LILRA1 LILRA5 LILRB2 LITAF LPCAT1 LPGAT1 LRPAP1 LRRC75A LRRFIP1 LRRK2 LSP1 LST1 LTAP1 LY6E LYSMD2 LYST LYZ MAML2 MAPK14 MARCHF1 MBNL1 MBNL2 MDM4 ME2 MEF2A MEGF9 METRNL MNDA MOSPD2 MOSPD3 MPEG1 MPHOSPH6 MRPL11 MRPL18 MRPL21 MRPL36 MRPS15 MS4A4A MS4A6A MS4A7 MSR1 MSRB1 MT-ATP8 MT-CO3 MT-CYB MT-ND2 MT-ND3 MT-ND5 MTHFD2 MTPN MXD1 MYDGF MYH9 MYL12A MYL6 MYO1F N4BP2 NAA10 NAA38 NACA NADK NAGK NAIP NAMPT NANS NAP1L1 NBPF12 NCF1 NDST1 NDUFA1 NDUFA12 NDUFA13 NDUFA3 NDUFAB1 NDUFB1 NDUFB5 NDUFS7 NDUFS8 NDUFV2 NFKBIZ NICOL1 NIN NINJ1 NKG7 NKTR NOP10 NOTCH1 NPC2 NPIPB4 NPM1 NQO2 NR1H2 NRG1 NRIP1 NSA2 NUDT14 NUTF2 NXPE3 OAZ1 OCEL1 ORAI2 OSBPL11 OSCAR OSM OSTC OTUD1 P2RX1 PABPC1 PADI2 PADI4 PAK1 PARP8 PCBD1 PCBP1 PCSK7 PDCD4 PDE4A PDE4B PDE4D PEA15 PET100 PFDN5 PFKFB3 PFN1 PGLS PGS1 PHACTR1 PHIP PHPT1 PID1 PIH1D1 PIK3R4 PILRA PIM1 PIM3 PLAUR PLBD1 PLEC PLEK PLEKHG3 PLIN2 PLSCR1 PNRC1 POLD4 POLR2L POU2F2 PPDPF PPIA PPP1R14B PPP1R9B PPT1 PRAM1 PRDX5 PRDX6 PRELID1 PRKAR1A PRKCB PRKCD PRKX PROK2 PRPF6 PSMA7 PSMB3 PSMB5 PSMB6 PSMD8 PSMD9 PSME1 PSME2 PSMG2 PTK2 PTMA PTP4A2 PTPMT1 PTPN6 PTPRJ PYGL RAB11FIP1 RAB20 RAB24 RAB27A RAB31 RAB32 RAB34 RABAC1 RAC1 RACK1 RASSF3 RASSF5 RBM25 RBM3 RBM38 RBM47 RBPJ RELB RETN REV3L REX1BD RGS18 RGS2 RHOT1 RIPOR2 RNASE2 RNASEH2C RNF114 RNF145 RNF149 RNF7 ROMO1 RPA2 RPL10 RPL10A RPL11 RPL12 RPL13 RPL13A RPL14 RPL15 RPL17 RPL18 RPL18A RPL19 RPL23 RPL23A RPL24 RPL26 RPL28 RPL29 RPL3 RPL30 RPL31 RPL32 RPL34 RPL36 RPL36A RPL37 RPL37A RPL38 RPL39 RPL5 RPL6 RPL7 RPL7A RPL8 RPL9 RPLP0 RPLP2 RPS10 RPS11 RPS12 RPS13 RPS14 RPS15 RPS15A RPS16 RPS18 RPS19 RPS2 RPS20 RPS21 RPS23 RPS24 RPS26 RPS27 RPS27A RPS28 RPS29 RPS3 RPS3A RPS4X RPS4Y1 RPS5 RPS6 RPS6KA1 RPS7 RPS8 RPS9 RPSA RRAS S100A11 S100A6 S100A8 S100A9 SAMSN1 SARAF SAT1 SEC11A SEC14L1 SEC61B SECTM1 SELENOK SELENOW SELL SEPTIN1 SEPTIN7 SERINC5 SERP1 SERPINB1 SERPINB10 SERPINB9 SF1 SFPQ SFT2D2 SH3BGRL3 SH3TC1 SHOC2 SIPA1L1 SIRPB1 SKAP2 SKP1 SLA SLC11A1 SLC16A3 SLC25A3 SLC25A5 SLC25A6 SLC2A3 SLC36A4 SLC40A1 SLC44A1 SLCO4C1 SLIRP SMG1 SOCS3 SOD2 SON SPCS1 SRA1 SRGN SRP14 SSR2 SSR4 ST14 STAT3 STEAP4 STRAP STX11 SULT1A1 SUMO2 SUN2 SUPT4H1 SURF6 SYNCRIP SYNE1 SYNE3 TAF10 TAGLN2 TAOK3 TBC1D10B TCF4 TENT5A TGFBI TGM2 THBD THBS1 THEMIS2 TIMP1 TKT TLE3 TLE4 TLR2 TMA7 TMCC3 TMEM120A TMEM123 TMEM126A TMEM154 TMEM170B TMEM176A TMEM176B TMEM59 TMEM70 TMSB10 TMSB4X TMTC2 TNFAIP2 TNFRSF1B TNFSF12 TNFSF13B TNRC18 TOMM7 TOR2A TPM3 TPM4 TPT1 TRA2B TREM1 TRMT112 TSEN34 TSPAN32 TTC1 TUBA1A TUFM TXN TXN2 TYROBP UBA52 UBAC2 UBB UBE2B UBXN1 UCP2 UFC1 UPF2 UPP1 UQCR11 UQCRH USP15 UTY UXT VAMP5 VAPA VASP VDAC2 VMP1 VPS28 VPS35 VSTM1 WBP1L WDR83OS WIPI1 WSB1 YBEY YBX1 YBX3 YWHAB YWHAH YWHAZ ZBTB7A ZFAND5 ZFP36 ZFP36L1 ZFP36L2 ZNF770 ZNG1A ZNG1E ZRANB2 ZYX
Column: 41556_2025_1639_MOESM4_ESM.xlsx-DEGs_Ctrl_vs_AcuteMI_Monocytes-gene

Paper: PMC11991920 (part 1 of 2)
